Paper: PMC7972521
Gene lists read by software from the paper's tables and supplementary files (Rummagene). Names were converted to human gene symbols, whatever the organism studied; row order is not kept.

Column: NIHMS1655478-supplement-1655478_SuppTables8-10.xlsx-Supplementary_Table_10-Unnamed_2
Caption: and the PCL-Total score and health-related traits available from UK Biobank and the PGC (**Supplementary Table 8**)
Genes (30): WDR55 SPPL2C RAB27B UBA7 MAU2 IP6K1 ARHGAP27 INKA1 RBM6 GMPPB TCEA2 CRLF1 IK CAMKV SEMA3F KANSL1 PLEKHM1 WNT3 LRRC37A KHK AMT FMNL1 ARL17A MST1R RNF123 LRRC37A2 RBM5 CRHR1 MAPT NSF
